Gene lists read by software from the paper's tables and supplementary files (Rummagene). Names were converted to human gene symbols, whatever the organism studied; row order is not kept.

Genes (117): CLMN, JAM2, CFB, TOMM40, FERMT2, CLASRP, TMEM132C, ZCWPW1, ABCA7, SORL1, MX1, ST18, CR1, RPS6KB2, PTK2B, CASS4, H6PD, MS4A4E, KLC1, MZF1, FAM181A, NKAIN3, ZNF292, CCDC89, PPARG, NR1H2, PARVB, ARHGAP20, KCNQ1, CLU, COL18A1, NDUFAF6, ATXN1, LUZP2, ZNF862, NGF, PICALM, CSMD1, MICAL2, LDLR, CD44, RAB3D, RELN, PPP1R3B, CEACAM20, LTBP2, IL19, PTPRG, APOE, GLIS3, AICDA, NECTIN2, RELB, CCDC83, MS4A4A, NR3C2, SLC24A4, TSPAN16, KDM1B, VSNL1, SPPL2A, SZT2, PVR, SPON1, ACKR2, COL4A4, CHL1, SQSTM1, GAB2, CYP46A1, UBXN11, AGBL1, SERPINA3, PPP1R37, CFH, APOC1, MTHFD1, STK32B, FRMD4A, DCHS2, ZNF813, CLPTM1, INPP5D, ZNF180, CLEC16A, LRP2, APP, XRCC3, HEMK2, CD33, CTNNA2, CHN2, BMPER, FTO, SUCLG2, GRIN3B, RIN3, IL6R, EXOC4, PALM2AKAP2, TENM3, LEPR, FMN2, MS4A6A, NOTCH3, USP35, CACNA1G, SNAP25, EDEM2, PRRC2C, CD2AP, LRP8, ICAM1, F13A1, S100B, IGSF23, NFIC
Column: DAD2-14-e12300-s001.docx-4-Gene_Symbol
Caption: representative of AD, excluding the EOAD ICD‐10 codes from the available hospitalization records (Table **S1**)  Supporting Information  Click here for additional data file

Paper: PMC8984091
